Paper: PMC8934450
Source: Rummagene, which extracts columns of genes from supplementary tables. Genes are given as human symbols even where the study used another organism, and not in the table's order.

Column: 12951_2022_Article_1367.nxml--Gene_name
Caption: qPCR experiments were performed in triplicate. The rat primer sequences are listed in Table **1**  qPCR primers for key factors of rat chondrocyte cycleGAPDHCCND2CCND3CDK4CDK6CCNE2CCNA2CDK2CCNB1CCNB2CDK1CDKN2ACDKN1ACDKN1B
Genes (14): CDK4, CCND3, CDKN2A, CDKN1B, CCNA2, CCND2, CDK1, CDK6, CDKN1A, GAPDH, CDK2, CCNB1, CCNB2, CCNE2
